Paper: PMC11540100
Source: Rummagene, which extracts columns of genes from supplementary tables. Genes are given as human symbols even where the study used another organism, and not in the table's order.

Column: KEPI_19_2421631.nxml-Table_3-genetics
Genes (5): KIT, STAT3, CFTR, SPINK1, DDR1

Column: KEPI_A_2421631_SM8268.xlsx-Table_1-gene
Genes (7): CFTR, CTBP2, CTBP1, STAT3, KIT, SPINK1, DDR1
